Paper: PMC7856739
Source: Rummagene, which extracts columns of genes from supplementary tables. Genes are given as human symbols even where the study used another organism, and not in the table's order.

Column: 12943_2021_1318_MOESM5_ESM.xlsx-Sheet1-Unnamed_4
Caption: identified to date have been proposed to function as miRNA sponges or decoys (Fig. **5**)  Additional file 5. Network of circRNA-miRNA-mRNA interactions in colorectal cancer
Genes (44): FMNL2, BMI1, CDC25B, RAB1A, HOXB7, KLF9, HOXA9, FOXM1, ASXL1, PKM, E2F3, EZH2, E2F1, UHRF1, FOXK1, SH2B1, CDC25A, CSE1L, FZD4, MGME1, LASP1, VEGFA, SLC25A22, AJUBA, COL1A1, AKT2, MMP14, ZEB1, YWHAE, FOXO4, PTMA, YY1, ITGB8, MYC, SLC2A1, CCL5, HEY1, ITGA7, TNKS, KANK1, APC2, CREB1, PTEN, CREB5
